Paper: PMC11600537
Gene lists read by software from the paper's tables and supplementary files (Rummagene). Names were converted to human gene symbols, whatever the organism studied; row order is not kept.

Column: zerd081318.ww.pdf-2-Unnamed_0
Genes (5): FAU, HTR1E, RPS27, RPS28, RPS29

Column: zerd081318.ww.pdf-3-Unnamed_0
Genes (6): RPS20, RPS21, RPS23, RPS24, RPS25, RPS26
